Paper: PMC3332216
Gene lists read by software from the paper's tables and supplementary files (Rummagene). Names were converted to human gene symbols, whatever the organism studied; row order is not kept.

Column: v1.xml-Table_2-Name
Genes (7): CDK6 IGF1R NEK11 BOC MYCN GLI2 ADAM29
